Paper: PMC12896049
Gene lists read by software from the paper's tables and supplementary files (Rummagene). Names were converted to human gene symbols, whatever the organism studied; row order is not kept.

Column: 12889_2025_Article_26179.nxml-Table_2-Domain
Genes (5): ACKR2 CENPX DIO2 MAB21L3 UBA7
